Paper: PMC8616139
Gene lists read by software from the paper's tables and supplementary files (Rummagene). Names were converted to human gene symbols, whatever the organism studied; row order is not kept.

Column: cancers-13-05690.nxml--Expressed_CT_Gene_Antigen
Caption: CT genes that are significantly upregulated in HPV-positive versus negative HNSCCs are listed in **Table 2**  CT genes significantly upregulated in HPV-positive HNSCC compared to HPV-negative HNSCC. Wang et. al., 2016 [19] was used to define the CT gene reference listSYCP2STAG3TAF7LYBX2RIBC2ZCWPW1POU4F1DDX43LDHCTCP11FKBP6SOX30SMC1BDDX25YPEL1KIF15CENPHC19orf57BCL2L14SHCBP1LZNF541IZUMO4ZPBP2CNTD1RAD9BCCDC155SYCE2PRR19KIF24
Genes (25): ACTL8 BAGE BRDT CRISP2 CT45A1 CTAGE1 LUZP4 MAGEA1 MAGEA10 MAGEA11 MAGEA12 MAGEA2 MAGEA3 MAGEA4 MAGEA6 MAGEA9 MAGEB2 MAGEB6 MAGEC1 MAGEC2 NXF2 PLAC1 PRAME SAGE1 SYCP1
